Source: Rummagene, which extracts columns of genes from supplementary tables. Genes are given as human symbols even where the study used another organism, and not in the table's order.

Genes (15): APAF1, ARHGDIA, ATF3, BAG4, BCL10, BCL2, BCL2L1, BIRC2, BIRC3, BIRC5, BIRC6, BIRC7, BTK, BTRC, CARD10
Column: pone.0138486.s009.xlsx-Sheet1-ACIN1
Caption: signaling or sensitivity to a DR5 agonist, or involvement in death domain caspase signaling (**S2 Table**)  Hypothesis gene set used for GREP modeling.List of 173 hypothesis genes used for building the Gene Expression Ratio Prediction for DR5, GREPDR5. These features were selected based on their reported relevance to DR5 signaling, sensitivity to a DR5 agonist, or involved in death domain caspase signaling (MetaCore from GeneGo, Inc.).(XLSX)  Click here for additional data file

Genes (19): CARD14, CARD16, CARD18, CARD6, CARD8, CARD9, CASP1, CASP10, CASP14, CASP2, CASP3, CASP4, CASP5, CASP6, CASP7, CASP8, CASP8AP2, CASP9, CD27
Column: pone.0138486.s009.xlsx-Sheet1-CARD11

Genes (19): CD40LG, CD70, CDK11A, CDKN2A, CFLAR, CIDEA, CIDEB, CRADD, CUL3, CYLD, DAP, DAP3, DAPK1, DAPK3, DAXX, DCC, DEDD, DEDD2, DFFA
Column: pone.0138486.s009.xlsx-Sheet1-CD40

Genes (19): DIDO1, EGR1, EZR, FADD, FAF1, FAIM2, FAS, FASLG, FASTK, FBXW7, FCMR, FEM1B, GALNT14, GPR65, GZMB, HIPK3, HTRA2, HTT, HUWE1
Column: pone.0138486.s009.xlsx-Sheet1-DFFB

Genes (18): BEX3, ITCH, LTA, LTBR, MADD, MAGEH1, MAP3K5, MAPK8, MCL1, MDM2, MYC, NAIP, NCR1, NGFR, NLRC4, NLRP1, NLRP12, NLRP2
Column: pone.0138486.s009.xlsx-Sheet1-IL8

Genes (19): NOD1, NOD2, NOL3, PARP1, PARP4, PAWR, PDCD5, PDCD6, PEA15, PRKCD, PSEN1, PSMC5, PTGS2, PTMA, PYCARD, RAB7A, RAD51, RARA, RBCK1
Column: pone.0138486.s009.xlsx-Sheet1-NLRP3

Genes (19): RFFL, RHOA, RIPK1, RIPK3, RNF34, RYBP, SHARPIN, SIX1, SQSTM1, SRC, STK39, TAX1BP1, TIMM50, TIMP3, TNF, TNFAIP3, TNFRSF10A, TNFRSF10B, TNFRSF10C
Column: pone.0138486.s009.xlsx-Sheet1-RBX1

Genes (19): TNFRSF14, TNFRSF18, TNFRSF19, TNFRSF1A, TNFRSF21, TNFRSF25, TNFRSF6B, TNFRSF8, TNFRSF9, TNFSF10, TNFSF12, TNFSF14, TNFSF18, TNFSF8, TNFSF9, TP53, TRADD, TRAF1, TRAF2
Column: pone.0138486.s009.xlsx-Sheet1-TNFRSF12A

Genes (12): TRAF4, TRAF5, TRAIP, TRIM35, USP7, USP9X, WNK1, WNK2, WNK3, WNK4, XIAP, ZC3H12A
Column: pone.0138486.s009.xlsx-Sheet1-TRAF3

Paper: PMC4574744
